Paper: PMC11393874
Source: Rummagene, which extracts columns of genes from supplementary tables. Genes are given as human symbols even where the study used another organism, and not in the table's order.

Column: cancers-16-02955.nxml-Table_1-Gene
Genes (41): ATM, BRCA1, BRCA2, CHEK2, EME1, ERCC1, ERCC2, ERCC4, EXO1, EXO5, FAAP100, FANCI, FANCL, GTF2H3, LIG1, LIG3, MLH3, MSH3, NEIL1, NTHL1, PALB2, PER1, PNKP, POLE, POLG, POLQ, RAD18, RAD23A, RAD51D, RAD54L, RECQL4, RECQL5, RNF4, RNF8, RPA1, SPIDR, TOP3A, TP53, TREX2, WRN, XAB2
